Gene lists read by software from the paper's tables and supplementary files (Rummagene). Names were converted to human gene symbols, whatever the organism studied; row order is not kept.

Genes (8): CRYBG1 DENND2B MMP11 RECK SDCBP ST13 ST14 ST7
Column: pone.0169659.s001.docx-0-Blastocystis_sp_ST
Caption: obtained in this study were deposited in GenBank under accession numbers KR259402 to KR259512 (**S1 Table**)  Isolation source (center), season of collect, ST identification and GenBank accession number of Blastocystis sp. isolates characterized in our study.(DOCX)  Click here for additional data file

Paper: PMC5217969
